Paper: PMC9635304
Source: Rummagene, which extracts columns of genes from supplementary tables. Genes are given as human symbols even where the study used another organism, and not in the table's order.

Column: mbc-33-ar108.nxml--Antibody
Caption: qRT-PCR primers and primary antibodies are listed in Tables 1 and **2**  Primary antibodies usedFASTKD2FASTKD3DHX30GRSF1MRPS18BMRPL44SDHASLC25A1HSP90MRPL12MT-ATP6MTCO2TFRCACTINCOX4OXPHOS mixNDUFS3UQCRC2
Genes (14): NDUFS3 MT-ATP6 MT-CO2 SDHA MRPS18B MRPL12 UQCRC2 GRSF1 DHX30 MRPL44 SLC25A1 FASTKD3 FASTKD2 TFRC

Column: mbc-33-ar108-s003.xlsx-Control-2_vs_Park2_All_Sig-Gene_names
Caption: Click here for additional data file
Genes (97): COXFA4 BST2 ABHD17C NDUFB4 MT-CO2 FAM204A FOXA1 GPR180 CGAS RNF26 MRPL33 NDUFB8 HOMEZ DCAF12 NUDT2 UQCR11 ITGAE FYN TXNIP RTTN MIER3 UQCRC2 RPL7 COX7C SLC35A5 PPM1E S100A6 SP110 GTF3A NUCKS1 RAD23A MT-ATP8 SLC1A4 COX5B NDUFS4 IQGAP1 UQCRB ZFYVE9 SMTN CNTFR NDUFB2 HDIP1 TMEM47 ARHGEF6 BCHE CROT LIN28A COX7A2 PPP2CB UBTD2 NDUFA7 UBE2V1 PTGES LGALS8 OPTN CCN1 FAM107B COMMD1 BANF1 S100A13 HMGN2 NFKBIE NDUFS5 EYA4 CCDC93 NHSL3 NDUFV3 TOMM7 SLC35A3 MANSC1 ZBTB7A ABCB1 CHN1 TM2D3 DPYSL5 MT-CYB UQCRQ TAL1 NDUFS1 UQCRC1 CYFIP1 MEGF9 CD44 NDUFB1 RETREG2 MRPL14 SSBP1 PRDX4 H4C1 MRPL43 ACTL8 NDUFV1 CDO1 MT-ATP6 FGG ANXA1 DMD

Column: mbc-33-ar108-s003.xlsx-Control-5_vs_SLC301A10_All_Sig-Gene_names
Caption: Click here for additional data file
Genes (97): WRNIP1 CLSTN3 PRICKLE3 SAV1 PPP2CB COXFA4 ACTL8 COX7A2 ABCB1 SLC25A53 NUCKS1 H2AC21 GADL1 CTSB RAD9A TMEM64 NHSL3 MANSC1 UBTD2 COX7A2L TNIK ZBTB7A NDUFV3 UQCRB CROT WWTR1 LGALS8 NDUFB1 MEGF9 DCHS1 PRKAA2 MRPS18A APEX2 NDUFB2 SLIT2 TOMM7 MRPL33 MT-CO3 MT1F COX7C AMDHD2 TTYH2 ANXA1 RIC8B NDUFS1 POLR2F SLC35F2 ANKRD54 FOXA1 RTTN SLC39A1 H4C1 ICAM1 SSBP1 PRDX4 H2BC13 MRPL14 COMMD1 DPYSL5 STK25 UQCR11 MT-ATP8 CD44 NDUFB8 UQCRC2 KDM4D PPM1E CCDC77 TM2D3 NDUFS4 SIN3B MIER3 FDFT1 DMD CTSC COX5B EFHD1 INA SLC39A14 CDKN3 TMEM143 ASPHD1 TXNIP BCHE CCAR2 DZIP3 UQCRQ SESTD1 MT-CYB MT-ATP6 CDO1 GTF3A BANF1 MT-CO2 UQCRC1 NDUFB4 TMT1A

Column: mbc-33-ar108-s003.xlsx-Control-4_vs_SLC25A4_All_Sig-Gene_names
Caption: Click here for additional data file
Genes (69): COMMD1 MTG1 ARFGEF3 CRYAB POLR3K MT-ND2 WDR81 TMT1A CYFIP1 NBEAL2 VOPP1 SLC38A2 MRPL43 KRT18 COX7A2L SMTN GPC4 MT-ATP6 TMEM47 MT-CO2 SMARCAL1 SLC25A4 MRPL33 NDUFB2 MRPL14 COX7A2 MEGF9 SPINT2 UQCRB COX6B1 UQCRC2 NUCKS1 TMEM35A APOE STXBP2 UQCRQ FAM107B MRPL44 MANSC1 TTYH2 MT-CYB MAN2C1 ACTL8 COX7C GTF3A TXNIP OPTN HOMEZ COXFA4 PROSER2 CRABP2 CCN1 ITGAE NDUFV3 TET1 NR2C1 BANF1 COX5B CGAS WWOX ASPHD1 UQCR11 GPC3 UQCRC1 SLC43A3 TNRC18 LIN28A H2AC21 CADM1
